Paper: PMC3920934
Source: Rummagene, which extracts columns of genes from supplementary tables. Genes are given as human symbols even where the study used another organism, and not in the table's order.

Column: cddis2013405a.nxml--Unnamed_0
Caption: was upregulated at early time point (6 h) and sustained up to 24 h (**Table 1**)  Transcripts expression level in human (SaOS2) osteosarcoma cellsMetallothioneins familyMT1AMT1BMT1EMT1FMT1GMT1JMT1KMT1LMT2AMT4ZnT familySLC30A1SLC30A2SLC30A3SLC30A4SLC30A5SLC30A6SLC30A7SLC30A8SLC30A9SLC30A10ZIP familySLC39A1SLC39A2SLC39A3SLC39A4SLC39A5SLC39A6SLC39A7SLC39A8SLC39A9SLC39A10SLC39A11SLC39A12SLC39A14
Genes (29): SLC39A12, MT1A, SLC30A9, SLC39A6, SLC30A2, SLC39A11, SLC39A4, SLC30A1, SLC39A10, SLC30A7, SLC30A5, SLC39A14, MT1F, SLC30A6, MT4, SLC30A10, SLC39A3, SLC39A1, SLC39A7, SLC39A2, MT1E, MT1B, SLC30A8, SLC39A5, SLC30A4, SLC39A9, SLC30A3, MT1G, SLC39A8
